Source: Rummagene, which extracts columns of genes from supplementary tables. Genes are given as human symbols even where the study used another organism, and not in the table's order.

Genes (6): BDKRB1, GAPDH, ICAM1, NOS3, PRCP, SERPINE1
Column: 1476-9255-6-3.nxml--Unnamed_0
Caption: and the expression levels of the endothelial risk factors were analyzed by RT-PCR (Table **3**)  Total RNAs from untreated and LPS-treated endothelial cells were isolated and reverse transcribedBKB1RBKB2RAT1AT2tPAPAI-1VWFICAM-1eNOS

Genes (6): AGTR2, BDKRB1, ICAM1, NOS3, SERPINE1, VWF
Column: 1476-9255-6-3.nxml--Biomarker_mRNA

Paper: PMC2639534
